Paper: PMC6530488
Source: Rummagene, which extracts columns of genes from supplementary tables. Genes are given as human symbols even where the study used another organism, and not in the table's order.

Column: v1.xml-Table_2-Gene
Genes (10): COPA, CSF2RA, CSF2RB, FLNA, FOXF1, GATA2, ITGA3, SLC7A7, STING1, TBX4
